Source: Rummagene, which extracts columns of genes from supplementary tables. Genes are given as human symbols even where the study used another organism, and not in the table's order.

Genes (5): HDAC9, TONSL, SATB2, NAP1L2, CHAF1B
Column: 12864_2023_9815_MOESM2_ESM.xlsx-Sheet1-PCR_model_gene_expression; 12864_2023_9815_MOESM1_ESM.docx-0-Gene
Caption: 5 prognostic epigenetic-related genes were validated by quantitative real-time polymerase chain reaction (qRT-PCR) using **2**  Additional file 2. PRC model gene expression

Paper: PMC10782594
